Source: Rummagene, which extracts columns of genes from supplementary tables. Genes are given as human symbols even where the study used another organism, and not in the table's order.

Genes (7): MT-ATP6, MT-CO1, MT-CO3, MT-CYB, MT-ND2, MT-ND4, MT-ND5
Column: pgen.1004424.s002.docx-0-Coding_region_1
Caption: Having excluded mtDNA rearrangements, copy number abnormalities and point mutations (**Table S1**)  mtDNA sequencing data. Whole mtDNA sequencing of the proband (II-3) identified a number of known polymorphisms but no candidate pathogenic mutations (based upon the MitoMap (http://www.mitomap.org/MITOMAP) and mtDB (http://www.mtdb.igp.uu.se/) databases as well as our in-house database of >950 human mtDNA sequences). The non-coding region refers to the D-loop region of mtDNA, which is highly polymorphic and encodes no genes; the coding region refers to each of the 13 protein-encoding genes, 22 mt-tRNA genes and 2 mt-rRNA genes.(DOCX)  Click here for additional data file

Paper: PMC4046958
